Paper: PMC6486772
Gene lists read by software from the paper's tables and supplementary files (Rummagene). Names were converted to human gene symbols, whatever the organism studied; row order is not kept.

Column: pnas.201813212.nxml--Unnamed_0
Caption: The 19 protein biomarker candidates (**Table 1**)  Summary of protein biomarkers surveyed for colonic adenomagenesis from mouse to rat to humanGene symbolAPCSCD44CDH2CFICRPDPP4EGFRF5FETUBHPXITIH3ITIH4LRG1PI16QSOX1SOD3THBS4VITDBPVTN
Genes (18): LRG1 FETUB QSOX1 DPP4 SOD3 EGFR HPX THBS4 ITIH4 CD44 APCS PI16 ITIH3 VTN CFI CRP F5 CDH2
